Gene lists read by software from the paper's tables and supplementary files (Rummagene). Names were converted to human gene symbols, whatever the organism studied; row order is not kept.

Genes (5): BRCA1, EED, EEF1A1, ELAVL1, MDM2
Column: oncotarget-08-103919.nxml--Major_Target
Caption: were neglected by traditional analyzing methods of transcriptomics data, we downloaded transcriptomics data of **1**  The top five miRNAs according to MNBO scoreMDM2ELAVL1BRCA1EEF1A1EED

Genes (125): AP2M1, APAF1, APP, ARRB1, BAG3, BMI1, BRCA1, BRMS1, BTRC, CALM1, CAND1, CARS1, CBX3, CBX5, CCT2, CD40, CDK6, CDKN2A, CDKN2B, COPS5, CREB1, CREBBP, CRK, CTNNB1, CUL3, CUL4B, CUL5, DAZAP1, DCUN1D1, DNM1, E2F1, EED, EEF1A1, EGFR, ELAVL1, EP300, EPHB2, ESR1, EXO1, FAF2, FN1, FXR1, GBP2, GHR, GRB2, H2AZ2, HDAC2, HDAC5, HECW2, HLTF, HNRNPA1, HNRNPU, HSP90AA1, HSPA8, ILF2, ILF3, ITGB1, KDM5C, KRAS, LAMP2, LEF1, MAP3K7, MAP4, MAPK9, MDM2, MEIS2, MRRF, NAP1L1, NDEL1, NFIA, NPM1, NXF1, PABPC1, PDCD6IP, PHF1, PIP4K2C, PLCB1, PML, PNKD, POGZ, POU5F1, PPIA, PPM1B, PPP2CA, PPP5C, PRKN, PSMB5, PSMD10, PTGER3, RBPMS, RCOR3, RECQL5, RNF2, RNF7, RPA1, RPL22, RUVBL1, SAE1, SF3B1, SHTN1, SIRT1, SIRT7, SKP1, SMAD2, SMURF1, SRP9, STXBP1, TARDBP, TP53, TP63, TPM1, TRIM23, TRIM55, TSPAN17, UBE2D3, UBE2L3, UBE2N, UBQLN1, UFD1, VCP, WWOX, XRCC5, YWHAZ, ZDHHC17, ZRANB2
Column: oncotarget-08-103919-s002.docx-0-Major_Target
Caption: by MNBO and their downstream molecular network, and the whole result is listed in **Supplementary Table 1**

Paper: PMC5732776
